Paper: PMC6150957
Source: Rummagene, which extracts columns of genes from supplementary tables. Genes are given as human symbols even where the study used another organism, and not in the table's order.

Column: 12864_2018_Article_5062.nxml--Gene_name
Caption: any significant associations (Fig. 1 and Additional file 1: Figure S1). Significant associations between 2**3**  The list of positional candidate genes nearby SNPs that are significantly associated with IgG NAbADGRG7TFGRIN3SETD3CCNKCCDC85CEML1WDR25BEGAINPPP2R5CWDR20MOKU6CINPU5TECPR2TRAF3AMNCDC42BPBEXOC3L4TNFAIP2APOPT1KLC1XRCC3ZFYVE21PPP1R13BMP68TDRD9RD3LC21H14orf180TMEM179
Genes (19): ADGRG7, ATP5MJ, BEGAIN, CCDC85C, CCNK, CINP, COA8, MOK, PPP1R13B, PPP2R5C, RD3L, RIN3, SETD3, TDRD9, TECPR2, TMEM179, WDR20, WDR25, ZFYVE21
